Gene lists read by software from the paper's tables and supplementary files (Rummagene). Names were converted to human gene symbols, whatever the organism studied; row order is not kept.

Genes (20): FURIN, CFI, CUL2, CFD, PIKFYVE, UPF1, NKRF, EIF4H, CFH, LARP1, EIF4E2, AKT1, ACE2, NUP98, CTSL, HSPA5, CTSB, TMPRSS2, CFB, BRD4
Column: main.nxml--Gene_complex_family
Caption: overall mRNA regulation/translation, phosphorylation, secretory pathway targeting of proteins, and protein degradation (Fig. 3, **Table 2**)  Selected host proteins in infectionACE2TMPRSS2CTSBCTSLPIKFYVENUP98LARP1UPF1EIF4HEIF4E2Sec61 complexBRD4FURINCUL2CDKMAPKAKTPHB complexCK2 complexHSPA5NKRFCFBCFDCFICFH

Genes (21): TMPRSS2, CFI, EIF4E2, HSPA5, FURIN, CFB, PIKFYVE, TPCN2, EIF4H, AKT1, NUP98, BRD4, NKRF, CTSB, CUL2, ACE2, LARP1, UPF1, CFD, CFH, CTSL
Column: mmc1.xlsx-Selected_proteins_in_infection-Gene_protein_complex_or_family_name
Caption: Supplemental Table S1

Paper: PMC8176883
